Paper: PMC6528796
Source: Rummagene, which extracts columns of genes from supplementary tables. Genes are given as human symbols even where the study used another organism, and not in the table's order.

Column: v1.xml-Table_2-p_001
Genes (25): AGT AKT1 APP BDNF CREB1 CREBBP CTNNB1 EP300 ESR1 FGF2 HNF4A HTT IFNG IGF1 IKZF1 IL1A INHA NR3C1 OSM RARA SRF TGFB1 TNF TP53 YY1

Column: v1.xml-Table_2-Unnamed_4
Genes (22): APP BRCA1 CDKN1A E2F1 E2F4 EGF ESR1 FAS HGF HNF4A HRAS HSF1 HTT IGF1 MYC NR3C1 RB1 STAT5A TGFB1 TNF TP53 TP63

Column: v1.xml-Table_2-Unnamed_6
Genes (27): BRD2 CXCL12 ERG ESR1 ETV4 FAS FLT1 FN1 HGF HNF4A IL2 IL5 IL6 JUN KRAS LMNA MYC NFYB NR3C1 NREP NUPR1 PDGFB RBFOX2 TCOF1 TGFB1 TP53 TREM1
